Paper: PMC4935754
Gene lists read by software from the paper's tables and supplementary files (Rummagene). Names were converted to human gene symbols, whatever the organism studied; row order is not kept.

Column: 11418_2016_Article_1006.nxml--Sample_ID
Caption: heracleifolia and C. rubifolia by DNA sequencing on the ITS and trnL−F regions (Table **2**)  Genetic identification of referential Cimicifuga plant samplesGenBank accession no.C1C2C3C4C5C6C7C8
Genes (6): C3, C4A, C6, C5, C7, C2
